Paper: PMC5995340
Source: Rummagene, which extracts columns of genes from supplementary tables. Genes are given as human symbols even where the study used another organism, and not in the table's order.

Column: v1.xml-Table_2-Category
Genes (43): ACSBG1 ACSS1 AGT AK4 AMOT ATP1A2 ATP1B2 AXL BAALC CLDN10 CLU CPE CYBRD1 DAG1 DIO2 DIPK1C DMD DTNA F3 FXYD1 GJA1 GJB6 GLUD1 HTRA1 LRIG1 MLC1 NDRG2 NHERF1 NTSR2 PBXIP1 PPP1R3C PRODH RANBP3L SFXN5 SLC1A2 SLC1A3 SLC25A18 SLC39A12 SLC4A4 SNTA1 TIMP3 TRIL TST
